Paper: PMC7721904
Gene lists read by software from the paper's tables and supplementary files (Rummagene). Names were converted to human gene symbols, whatever the organism studied; row order is not kept.

Column: 41421_2020_214_MOESM2_ESM.xlsx-1_Myeloid_cells-Gene
Caption: Supplementary Table S3
Genes (458): A2M, ABCA1, ABCC5, ABCG1, ACP5, ACSL1, ADAM28, ADAM8, ADAMDEC1, ADAMTS2, ADM, AGFG1, AGPAT1, AIM2, AKR1B1, ALB, ALOX5AP, ANKH, ANKRD37, ANXA6, AP3M2, APOA1, APOBEC3A, APOC1, APOC3, APOE, AQP9, AREG, ARL4C, ARRDC3, ASB2, ATP1B1, ATP6V0D2, AUTS2, AVPI1, BASP1, BATF3, BCL2L14, BCL3, BCL6, BEND5, BEX3, BIN1, BNIP3, BTLA, BUD23, C1QBP, C1orf21, C1orf54, C2, CADM1, CAMK2D, CBFA2T3, CCDC126, CCDC6, CCDC69, CCL18, CCL2, CCL3L1, CCL4L2, CCND1, CCR2, CCR6, CCSER1, CD163L1, CD209, CD226, CD28, CD300E, CD55, CD59, CD5L, CD74, CDA, CDK2AP1, CDK2AP2, CDKN2C, CDKN2D, CEACAM4, CHCHD6, CHMP1B, CIB2, CKAP4, CLEC10A, CLEC4D, CLEC4E, CLEC5A, CLEC9A, CLNK, CLU, CNFN, COLEC12, CPD, CPNE3, CPVL, CR1, CREB5, CREM, CRIP1, CRISPLD2, CSKMT, CSRP1, CST3, CST7, CSTB, CTSB, CTSD, CTSL, CX3CR1, CXCL10, CXCL12, CXCL2, CXCL3, CXCL8, CXCL9, CXCR3, CYB5R3, CYP1B1, DAB2, DBN1, DCTPP1, DENND1B, DHRS9, DNAJB1, DNASE1L3, DPP4, DUSP4, ECE1, EEF1B2, EGFL7, EGLN3, ELL2, ENPP1, ENPP2, ENSA, EPHX1, EREG, F5, FABP3, FABP4, FABP5, FARP1, FCAR, FCER2, FES, FKBP1B, FLT3, FN1, FOLR2, FOLR3, FPR1, FPR2, FRMD4A, FUCA1, FYN, G0S2, GADD45A, GAL3ST4, GATM, GBP1, GBP5, GCA, GCSAM, GK, GK5, GLDN, GNG7, GPNMB, GPR137B, GPR171, GPR34, GPX3, HBEGF, HDAC9, HERC5, HILPDA, HK2, HLA-DOB, HLA-DPA1, HLA-DPB1, HLA-DQA1, HLA-DQA2, HLA-DQB1, HLA-DRB5, HMGA1, HMGB2, HP, HPS5, HRH1, HS3ST2, HSD17B14, HSH2D, HSPA1B, ICAM3, ID2, IDO1, IFI44, IFI44L, IFI6, IFITM2, IFITM3, IGF1, IGSF21, IL17RA, IL18BP, IL18R1, IL1B, IL1R2, IL1RAP, IL2RA, IL4I1, INSIG1, IRF7, IRF8, ISG15, ISG20, ITGB5, ITGB7, ITM2C, ITPRIPL1, KCNK6, KCNMA1, KIF16B, LFNG, LGALS2, LGMN, LILRA5, LILRB5, LIMA1, LIPA, LMNA, LPL, LRRCC1, LRRK2, LSM6, LSP1, LTB4R, LY6E, LYRM4, MAFF, MAGEF1, MAN2A2, MAP2K6, MAP3K13, MAP4K1, MARCKSL1, MATK, MBOAT7, MCEMP1, MCOLN2, MCTP2, ME1, MEGF9, MFGE8, MGLL, MGST1, MMP14, MMP19, MMP9, MNDA, MPHOSPH6, MRPL18, MS4A4A, MSR1, MT1G, MTERF2, MX1, MX2, MXD1, MYCL, MYEF2, MZT2A, NAAA, NAMPT, NCALD, NDRG2, NDUFV2, NET1, NFE2, NFIL3, NHSL2, NLRP12, NLRP3, NME4, NOPCHAP1, NPL, NRG1, NRP1, NRP2, NUBPL, NUPR1, OAS2, OAS3, OASL, OFD1, OLR1, OSCAR, OSM, OTOA, P2RY10, P2RY14, PADI4, PARM1, PAWR, PDE4D, PDK4, PDLIM1, PGD, PHC2, PHLDA1, PIM2, PKD2L1, PLA2G7, PLAU, PLBD1, PLCD1, PLD3, PLEKHA5, PLEKHM3, PLPP1, PLSCR1, PLTP, PLXDC1, PMAIP1, PMP22, PNMA1, POU2F2, PPA1, PPM1J, PPP1R14A, PPP1R14B, PRAM1, PROK2, PRXL2A, PTGER2, PTK2, PTPN22, RAB27A, RAB30, RAB33A, RAB42, RAB7B, RARRES1, REC8, REPIN1, RETN, RFLNB, RGCC, RGS1, RGS10, RHEX, RHOF, RIPOR2, RNASE1, RNASE2, RPS26, RSAD2, RUBCNL, S100A12, S100A8, S100A9, S100B, S100Z, S1PR3, SAA1, SCD, SCN1B, SDC2, SDC3, SDS, SELENOP, SELL, SERPINB1, SERPINF1, SERPINF2, SGPL1, SHROOM1, SHTN1, SLAMF7, SLC11A1, SLC16A10, SLC19A2, SLC25A37, SLC2A1, SLC2A3, SLC2A5, SLC38A1, SLC40A1, SLC46A2, SLC46A3, SLC7A8, SLCO2B1, SMPDL3A, SNX22, SNX3, SOCS3, SPATA13, SPATS2, SPINT2, SPP1, SPRY1, STAB1, STK17A, SUB1, SULT1A1, SUSD3, TACSTD2, TAP1, TCEAL9, TFRC, THBD, THBS1, THEM4, TIMP1, TIMP3, TLR10, TM4SF19, TMEM14A, TMEM154, TMEM156, TMEM238, TMEM71, TMIGD3, TNFAIP3, TNFRSF21, TOB1, TOR1B, TOX, TP53RK, TREM1, TREM2, TRMT6, TSC22D1, TSPAN13, TSPAN2, TSPAN33, TSTD1, TXN, UPP1, VAC14, VAT1, VAV3, VCAM1, VCAN, VNN1, VNN2, VSIG4, VSTM1, VWF, WARS1, WDFY4, WWP1, XAF1, XCR1, ZEB1, ZNF331, ZNF366, ZNF395

Column: 41421_2020_214_MOESM2_ESM.xlsx-2_NK_cells-Gene
Caption: Supplementary Table S3
Genes (618): ABCB1, ABCG1, ABHD15, ACAA2, ACAP1, ACP5, ADAM10, ADAM28, ADAMTS17, ADD3, ADGRG1, ADGRG3, ADGRG5, ADRB2, AHNAK, AKIRIN2, AKR1C3, ALB, ALOX5AP, ANKRD36B, ANKRD9, ANXA1, ANXA2, ANXA4, ANXA5, AP3S1, APLP2, APOE, AREG, ARHGAP25, ARHGEF3, ARK2C, ARL4C, ARPC5L, ARRB2, ASCL2, ATF3, ATF7IP2, ATP1B1, ATP8B4, AXIN1, B3GAT1, B3GNT7, BAALC, BATF, BAZ2B, BCAS4, BCL11B, BCL2L11, BCL9L, BCO2, BHLHE40, BIN1, BPGM, BST2, BTG1, C11orf21, C12orf75, C1orf162, C1orf21, CALHM2, CAPN12, CAPN2, CARD16, CASK, CAST, CATSPER1, CCDC88C, CCL3, CCL3L1, CCL4, CCL4L2, CCNG2, CCNH, CCR1, CCS, CD160, CD226, CD27, CD300A, CD38, CD3E, CD52, CD55, CD69, CD7, CD81, CD8A, CD96, CDC25B, CDC42EP3, CDHR1, CDK5R1, CDK6, CDKN2D, CEBPB, CEBPD, CEMIP2, CEP78, CHI3L2, CHKA, CHMP5, CHN2, CHPT1, CHST2, CIMAP1B, CITED2, CLASP1, CLDND1, CLEC12A, CLNK, CLPTM1, CMPK2, CMTM7, CNN2, COG2, COL6A2, COLQ, COTL1, CREM, CRIP1, CSRNP1, CTSW, CTSZ, CX3CR1, CXCR2, CXCR4, CXCR6, CXXC5, CYBA, CYTH1, DAB2, DAB2IP, DAPK2, DENND3, DGCR6L, DHX58, DIP2A, DNMT3A, DOCK5, DOK2, DSTN, DTHD1, DUSP1, DUSP10, DUSP2, DZIP3, ECI2, EFHD2, EIF2AK2, ELOVL6, ELP5, EML4, EMP3, EOMES, EPS8L2, EPSTI1, ESD, EVA1C, EVI2A, F2R, FAM177A1, FAM43A, FASLG, FBXO2, FCGR3A, FCRL3, FEZ1, FGFBP2, FGL2, FHL3, FKBP5, FLNA, FOS, FOSB, FOSL2, FUCA1, FYN, GBP2, GBP5, GCSAM, GIMAP1, GIMAP5, GIMAP6, GIMAP7, GIMAP8, GK5, GLIPR1, GLUL, GNAQ, GNLY, GOLIM4, GPR68, GPR82, GRAMD1A, GRAP2, GSAP, GSTM2, GSTP1, GTF3C1, GYG1, GZMB, GZMH, GZMK, H1-10, H1-2, H1-3, H1-4, H2AC6, H2BC15, H3-3B, HAVCR2, HDAC7, HDAC9, HDDC2, HERC5, HES6, HIC1, HLA-DMB, HLA-DPA1, HLA-DPB1, HLA-DQA1, HLA-DQA2, HLA-DQB1, HLA-DRA, HLA-DRB1, HLA-DRB5, HOPX, HOXB2, HPRT1, HSPA6, ICAM1, ICAM2, IER2, IFI35, IFI44, IFI44L, IFI6, IFIT2, IFIT3, IFITM3, IFNAR2, IFRD1, IGF2R, IGFBP7, IL12RB1, IL16, IL18, IL18R1, IL18RAP, IL2RB, IPCEF1, IQSEC1, IRF7, IRF8, IRF9, IRS2, ISG15, ISG20, ITGA5, ITGAM, ITGAX, ITGB7, JUNB, JUND, KCTD5, KDM6B, KIR2DL1, KIR2DL3, KIR2DL4, KIR3DL1, KIR3DL2, KLF2, KLF3, KLF6, KLRC1, KLRC2, KLRC4, KLRG1, KMT5A, LAG3, LAIR1, LAIR2, LAP3, LAT2, LDB2, LDLRAP1, LFNG, LGALS1, LGALS3, LGALS9, LGALS9B, LIF, LILRB1, LIMA1, LIMS1, LITAF, LPAR6, LTB, LTBP3, LY6E, LY9, LYAR, LZTFL1, MAFF, MAML2, MAP1LC3A, MAP3K8, MARCKSL1, MBD2, MCUB, MDFIC, MED15, METRNL, METTL9, MGAT4A, MICAL2, MIS18BP1, MLC1, MT1F, MT2A, MTSS1, MVD, MX1, MX2, MYOM2, NCF1, NCK2, NCOR2, NCR3, NELFCD, NFE2L2, NFKBIA, NFKBIZ, NIBAN1, NICOL1, NME1, NMT2, NMUR1, NR4A2, NUCB2, NUDT14, OAS1, OAS2, OASL, OCEL1, OFD1, ORAI1, ORAI2, OSBPL2, OSBPL5, P2RX5, P2RY11, P2RY8, PARP14, PARP8, PARP9, PATL2, PCNT, PCNX1, PCSK5, PDCD4, PDE3B, PDE4B, PDE4D, PDE7A, PDGFRB, PDLIM1, PER1, PFKFB3, PGGHG, PGM2, PHACTR2, PHLDA1, PIK3CD, PIK3IP1, PIK3R1, PIM1, PLAC8, PLCH2, PLEK, PLEKHA1, PLEKHF1, PLEKHG3, PLEKHO2, PLIN2, PLSCR1, PMAIP1, PNP, POFUT4, PPA1, PPIF, PPIL2, PPP1R15A, PPP2R5C, PRDM1, PRDX1, PRELID2, PRF1, PRKCA, PRMT9, PRNP, PRR5, PRR5L, PRSS23, PSD4, PSTPIP1, PTCH2, PTGDR, PTGDS, PTGER2, PTMS, PTPN6, PTRH1, PXN, RAB11FIP1, RAB29, RAB9A, RAMP1, RAP1GAP2, RAP2A, RAP2B, RASA1, RASA3, RASGRP2, RASSF4, RBL2, RCBTB2, RGL4, RGS1, RGS10, RGS14, RGS2, RGS3, RGS9, RHBDF2, RHOB, RHOH, RILPL2, RIPOR2, RNF130, RNF145, RPS26, RPS6KA5, RRBP1, RSAD2, RUNX2, RXRA, S100A4, S100A6, S100A9, S100B, S100PBP, S1PR1, S1PR5, SACM1L, SAMD9L, SAMHD1, SASH3, SBK1, SCLT1, SEL1L3, SELL, SELPLG, SERPINB1, SERPINB9, SERPINE2, SERPINI1, SERTAD1, SESN1, SFMBT2, SH2D1A, SH2D3C, SH3BGRL3, SH3BP5, SIGLEC7, SIRAL2, SKAP2, SKIL, SLA2, SLAMF7, SLC1A7, SLC2A1, SLC35D2, SLC35E1, SLC44A1, SLC4A4, SLC5A3, SLCO3A1, SLFN5, SMPD3, SNX10, SNX18, SOCS1, SORL1, SPATS2L, SPECC1, SPN, SPON2, SPRY1, SPRY2, SPTSSB, SSBP3, STAMBPL1, STAT1, STAT2, STING1, STK17A, STK38, STN1, STOM, STRBP, SUPT3H, SWAP70, SYK, SYNE1, SYNE2, SYNGR1, SYNRG, SYPL1, SYTL3, TAMALIN, TANC2, TBC1D14, TBC1D31, TBX21, TBXAS1, TC2N, TCEAL4, TCF7, TCIRG1, TECR, TENT5A, TENT5C, TESC, TFEB, TGFBR1, TGFBR2, TGFBR3, THEM6, TIGIT, TIMP1, TIPARP, TIPE2, TLE1, TMBIM1, TMEM131L, TMEM141, TMEM156, TMEM191B, TMEM204, TMEM243, TMEM273, TMIGD2, TNF, TNFAIP3, TNFAIP8, TNFRSF18, TNFRSF1A, TNFRSF1B, TNFSF10, TNFSF14, TNFSF8, TOB1, TOX2, TPST2, TRAT1, TRIB2, TSC22D3, TSPAN14, TSPAN2, TSPAN32, TTC16, TTC32, TTC38, TTN, TUBA1A, TUBA4A, TXK, TXNIP, TYMP, UAP1, UBASH3A, UBASH3B, UBE2F, UCP2, UNC93B1, UNG, UPP1, USP18, VCL, VIM, VMP1, VPS37B, WDR74, WEE1, XAF1, XCL1, XCL2, YARS1, YES1, YPEL5, YWHAH, ZBP1, ZBTB10, ZBTB16, ZEB1, ZEB2, ZFP36, ZFP36L2, ZFPM1, ZNF276, ZNF331, ZNF362, ZNF595, ZNF600, ZNF74, ZNF92

Column: 41421_2020_214_MOESM2_ESM.xlsx-3_CD8_T_cells-Gene
Caption: Supplementary Table S3
Genes (812): A1BG, ABCB1, ABHD15, ACP5, ACP6, ADAM8, ADAT1, ADD3, ADGRG1, ADGRG5, ADRB1, ADRB2, AFAP1L2, AGFG1, AGTRAP, AHI1, AHNAK, AIF1, AKAP5, AKIRIN2, AKTIP, ALB, ALOX5AP, ANTKMT, ANXA4, AOAH, AP1S1, APOA2, APOBEC3H, APOC1, APOE, AQP3, AREG, ARHGAP18, ARHGAP9, ARID5B, ARL14EP, ARL3, ARL4A, ARPP19, ASB2, ASCC1, ASCL2, ASXL2, ATF7IP2, ATG2A, ATP1B1, ATP1B3, ATP5F1C, ATP5IF1, ATP6V0E2, ATXN1, B3GALT2, B3GNT2, BATF, BAZ2B, BBC3, BCAS4, BCL2, BCL2L11, BCL9L, BCR, BEX2, BICDL1, BIN2, BIRC3, BMERB1, BTG1, BTG2, BTG3, BTLA, C11orf21, C12orf75, C1orf162, C1orf21, C1orf56, C3AR1, CA2, CALM3, CAMK4, CAPG, CAPN12, CARD16, CARD19, CARS1, CASK, CAT, CBLB, CBR4, CCDC50, CCDC69, CCDC88C, CCL20, CCL3, CCL3L1, CCL4, CCL4L2, CCL5, CCNG2, CCNH, CCR1, CCR5, CCR6, CCR7, CD160, CD200, CD226, CD27, CD28, CD2BP2, CD300A, CD320, CD38, CD3D, CD40LG, CD47, CD5, CD52, CD59, CD63, CD69, CD7, CD70, CD74, CD79B, CD82, CD84, CD8A, CD8B, CD9, CD96, CDC14A, CDC25B, CDIP1, CDKN2A, CDKN2D, CEBPB, CEBPD, CEMIP2, CENPK, CENPM, CEP78, CERK, CES1, CHCHD10, CHD7, CHI3L2, CHPT1, CHST11, CISD1, CISH, CITED2, CKLF, CKS2, CLDND1, CLEC2D, CLIC3, CLU, CMC1, CMC2, CMTM7, CNIH1, CNN2, CNOT6L, COL6A2, COLQ, CORO1B, COTL1, CPNE2, CPNE7, CRBN, CREB3L2, CREM, CRIM1, CRTAM, CSF1, CSRNP1, CST7, CTLA4, CTSA, CTSD, CTSH, CTSW, CTSZ, CX3CR1, CXCL13, CXCR3, CXCR4, CXCR6, CXXC5, CYCS, CYRIA, CYSTM1, CYTH4, DAPK2, DCP2, DDX3X, DDX3Y, DEGS1, DENND10, DENND2D, DGKD, DGKH, DHRS3, DNAJB9, DNMT3A, DNPH1, DOCK10, DOCK5, DOK2, DPP4, DSTN, DTHD1, DUSP1, DUSP10, DUSP16, DUSP2, DUSP4, DUSP5, DYNLT1, DYNLT3, DZIP3, EAF1, EBP, EEIG1, EFHD2, EGR1, ELK3, ELMO1, ELOVL6, EMP3, ENTPD1, EPS8L2, EPSTI1, ERN1, ETNK1, FABP5, FAF1, FAIM, FAM177A1, FAM3C, FAM53B, FAM53C, FBXO2, FCGR3A, FCRL3, FCRL6, FEZ1, FGFBP2, FGL2, FGR, FKBP11, FKBP1A, FLNA, FLT3LG, FOS, FOSB, FOSL2, FUT8, FYB1, G3BP2, GABPB1, GADD45A, GALM, GALNT2, GALNT6, GAPDH, GBP2, GCHFR, GCSAM, GFOD1, GGA2, GK5, GLIPR2, GMDS, GNB5, GNLY, GNPDA1, GNPTAB, GOLIM4, GPR137B, GPR155, GPR171, GPR174, GPR183, GPR68, GRAMD1A, GYG1, GZMA, GZMB, GZMH, GZMK, H1-10, H1-2, HABP4, HAGHL, HAPLN3, HAVCR2, HBS1L, HDAC7, HDAC9, HDIP1, HELLS, HELZ, HERC1, HIF1A, HIPK1, HIPK2, HLA-DMA, HLA-DMB, HLA-DPA1, HLA-DPB1, HLA-DQA1, HLA-DQA2, HLA-DQB1, HLA-DRA, HLA-DRB1, HMGB2, HMOX1, HNRNPLL, HOPX, HPGD, HSBP1, HSH2D, HSPA1A, HSPA1B, HSPA6, ICOS, ID3, IDH2, IER2, IER3, IFI16, IFI27L2, IFI44, IFI44L, IFITM2, IFITM3, IFNG, IFNGR1, IKBKE, IKZF2, IL10RA, IL18R1, IL18RAP, IL23R, IL2RB, IL32, IL4I1, IL6ST, IL7R, INPP4B, INTS6, IPCEF1, ISG15, ISG20, ITGA1, ITGA4, ITGAL, ITGAM, ITGAX, ITGB1, ITGB2, ITM2A, ITM2C, JAK3, JAML, JARID2, JUN, JUNB, JUND, KARS1, KAT6B, KDM6B, KIF20B, KIF5C, KIR2DL3, KIR2DL4, KIR3DL2, KLF2, KLF3, KLRB1, KLRC1, KLRC2, KLRC4, KLRD1, KLRG1, KLRK1, KMT5A, KPNA2, LAG3, LAIR2, LAT2, LAYN, LDLRAP1, LEF1, LEPROTL1, LGALS1, LGALS3, LGALS9, LILRB1, LIMS1, LITAF, LLGL2, LMNB1, LMO4, LPAR2, LPAR6, LPCAT1, LSR, LST1, LTB, LTBP3, LTBP4, LTK, LYST, MAGEH1, MAP1LC3A, MAP3K8, MAPKAPK3, MARCKSL1, MBP, MCL1, MCM5, MCUB, ME1, MED15, METRN, METRNL, METTL8, MGAT4A, MICAL1, MKNK1, MPHOSPH9, MPRIP, MPZL3, MRPL3, MS4A1, MS4A6A, MSH3, MT1F, MTHFD1, MTHFD2, MTSS1, MTX3, MXRA7, MYADM, MYBL1, MYC, MYL6B, MYO1F, MYO1G, MYOM2, MZB1, N4BP2, NAB1, NAMPT, NAP1L4, NBL1, NCAM1, NCF1, NCF4, NCR3, NEK7, NELFCD, NELL2, NFATC1, NFIL3, NFKBIA, NFKBIZ, NINJ2, NKG7, NMUR1, NR1D1, NR4A2, NRIP1, NSG1, NUDT14, NUDT16, NUDT21, NUGGC, OASL, ODF2L, OTULIN, OXNAD1, P2RX5, P2RY10, P2RY14, P2RY8, PAM, PAPOLA, PARK7, PARP8, PARVB, PASK, PATJ, PATL2, PBX4, PBXIP1, PCED1B, PDCD1, PDCD4, PDE3B, PDE4A, PDE4D, PDE7A, PDGFD, PDLIM1, PECAM1, PELO, PER1, PERP, PFKFB3, PGAM1, PGGHG, PHACTR2, PHLDA1, PHTF2, PIK3AP1, PIK3R1, PIM3, PKM, PLAAT3, PLAC8, PLCB1, PLCG2, PLEK, PLEKHA1, PLEKHG3, PLEKHO1, PLP2, PLPP5, PLXDC1, PLXND1, PMAIP1, PMF1, PMVK, PNP, POFUT4, POLR1E, PPM1B, PPP1CC, PPP1R14B, PPP1R15A, PPP1R2, PPP2R2B, PRDX3, PRF1, PRKACB, PRKCA, PRKCH, PRMT2, PROK2, PRR5, PRR5L, PRRC2B, PRSS23, PSMB3, PTGDR, PTGDS, PTGER2, PTMS, PTPN11, PTPN12, PTPN22, PTPRJ, PTPRN2, PTTG1, PXN, RAB11FIP1, RAB27A, RAB29, RAB37, RALA, RAP1B, RAP1GAP2, RAP2A, RAP2B, RAPGEF6, RASA1, RASA3, RASGRP2, RASSF3, RBMS1, RBPJ, RCAN3, RCBTB2, REEP3, REEP4, RETREG1, RFLNB, RGCC, RGL4, RGS1, RGS10, RGS13, RGS14, RGS2, RGS9, RHBDD2, RHBDF2, RHOB, RIC3, RILPL2, RIN3, RIPOR2, RNF157, RNF166, RNF19A, RNF214, RORA, RORC, RPA3, RPS6KA3, RPS6KA5, RRAS2, RUNX2, RUNX3, S100A10, S1PR1, S1PR4, S1PR5, SAMD3, SAMSN1, SAP30, SAT1, SATB1, SBK1, SCML4, SCPEP1, SDCBP, SEL1L3, SELENOM, SELL, SELPLG, SEM1, SEMA4D, SERINC5, SERPINB1, SERPINB6, SERTAD1, SERTAD3, SESN1, SFMBT2, SFXN1, SH2D1A, SH3BP5, SIRAL2, SIRPG, SIT1, SKA2, SLA, SLA2, SLAMF1, SLC12A6, SLC1A7, SLC2A8, SLC39A10, SLC4A10, SLC7A5, SLC7A6, SLCO3A1, SLF1, SMC4, SMS, SNAP47, SNTA1, SNX9, SOCS1, SOCS3, SOD1, SORBS3, SP140, SPART, SPATS2L, SPECC1, SPN, SPNS3, SPOCK2, SPON2, SPRY1, SPRY2, SRGN, SRPK2, SRRT, SSBP3, ST3GAL1, STAM, STAMBPL1, STARD3NL, STARD4, STAT3, STK17A, STK38, STMN3, STN1, STOM, STX3, STX7, SUN2, SUPT3H, SUSD3, SYNE1, SYNGR1, SYNGR2, SYNJ2, SYTL3, TARS3, TBC1D31, TBC1D4, TBCD, TBX21, TC2N, TCEAL3, TCEAL4, TCF7, TCTN3, TESC, TESPA1, TFDP2, TFEB, TFRC, TGFBR3, TGFBR3L, TGIF1, THEMIS2, TIFA, TIGIT, TIMD4, TLE1, TLE5, TMEM14C, TMEM154, TMEM65, TMEM71, TMIGD2, TNF, TNFAIP3, TNFRSF18, TNFRSF1B, TNFRSF25, TNFRSF4, TNFRSF9, TNFSF10, TNFSF13B, TNFSF14, TNFSF8, TNFSF9, TNIP3, TOMM5, TOPORS, TOX, TOX2, TP53I11, TP53INP1, TPD52, TPI1, TPST2, TRAF5, TRAFD1, TRAT1, TRPS1, TSPAN15, TSPAN17, TSPAN2, TSPAN32, TSPAN5, TSPYL2, TTC16, TTC38, TTC39C, TTC9, TTF2, TTN, TTYH3, TXK, TXNDC17, TYMP, TYROBP, UAP1, UBALD2, UBASH3A, UBASH3B, UBE2F, UCP2, UGCG, UNC93B1, UPP1, VAMP5, VAV3, VCAM1, VCL, VEGFB, VPS37B, WARS1, WHRN, WNK1, XCL1, XCL2, YBX3, YPEL2, YWHAH, ZBTB16, ZC3H7A, ZEB2, ZFP36, ZFP36L2, ZFPM1, ZNF281, ZNF331, ZNF683, ZNRF1

Column: 41421_2020_214_MOESM2_ESM.xlsx-4_CD4_T_cells-Gene
Caption: Supplementary Table S3
Genes (1011): ABCG1, ABHD17A, ABI2, ABI3, ABLIM1, ACAA2, ACOT13, ACOT9, ACP5, ACP6, ACSL4, ACTA2, ACTN4, ADAM19, ADAM8, ADAR, ADAT2, ADGRG1, ADRB2, AEN, AFTPH, AGPAT4, AGTRAP, AHR, AIDA, AIM2, AKIP1, ALG13, ALOX5AP, AMN1, ANK3, ANKFY1, ANTKMT, AP1S1, AP3M2, APBA2, APLP2, APMAP, APOA2, APOBEC3C, APOBEC3H, APOC1, APOE, APOL1, APOL2, APOL6, AQP3, ARAP2, AREG, ARHGAP18, ARHGAP26, ARHGAP35, ARHGEF12, ARID5B, ARL4A, ARMH1, ARPC1B, ARPP19, ARRB2, ARRDC3, ASB2, ASCC1, ASCL2, ASXL1, ASXL2, ATOX1, ATP13A3, ATP1B1, ATP5IF1, ATP8A1, ATXN1, ATXN7, AUTS2, AZI2, B3GAT1, B4GALT4, B4GALT5, BABAM2, BACH1, BATF, BAX, BAZ1A, BBC3, BBX, BCL2L1, BCL2L11, BCL3, BCL9L, BCR, BEX2, BEX3, BIN1, BIN2, BIRC3, BST2, BTG2, BTG3, C11orf21, C12orf75, C1orf162, C1orf21, C21orf91, C3AR1, CALM3, CAMK1, CAPG, CARD16, CASK, CASP1, CASP6, CASP7, CBFB, CCDC141, CCDC32, CCDC50, CCDC69, CCDC71L, CCL20, CCL3, CCL4, CCL4L2, CCL5, CCM2, CCND2, CCNG2, CCNH, CCR2, CCR5, CCR6, CCR7, CD164, CD200R1, CD27, CD2AP, CD300A, CD320, CD38, CD40LG, CD47, CD48, CD55, CD58, CD59, CD63, CD69, CD7, CD70, CD81, CD99, CDC14A, CDC25B, CDC42EP3, CDIP1, CDKN2A, CDKN2C, CDV3, CEBPB, CEBPD, CEP295, CEP78, CES4A, CFAP36, CFLAR, CGAS, CH25H, CHD4, CHD7, CHMP5, CHN1, CHRNB1, CHST12, CIMAP1B, CISD2, CISD3, CISH, CITED2, CKAP2, CKLF, CKS2, CLASP2, CLDND1, CLEC7A, CLIC1, CLIC3, CLIP1, CLN5, CLTA, CLTB, CLU, CMPK2, CMTM3, CMTM6, CMTM8, CNP, COL9A2, COMMD3, COMMD7, COQ8A, CORO1B, COX17, COX5A, COX8A, CPNE2, CRADD, CREB3L2, CREBRF, CREM, CRIM1, CRIP2, CRYBG1, CSAD, CSF1, CSK, CST3, CST7, CTLA4, CTNNA1, CTSA, CTSC, CTSH, CTSS, CTSW, CTSZ, CUL9, CWF19L1, CX3CR1, CXCR3, CXCR6, CYCS, CYTH4, DAPP1, DCK, DCPS, DDB2, DDX60, DDX60L, DGKD, DGKH, DGLUCY, DHRS3, DHX58, DMWD, DNAJA1, DNAJB1, DNAJB12, DNAJB4, DNPH1, DOK2, DPP4, DPYSL2, DRAP1, DSTN, DTNBP1, DTX3L, DUSP10, DUSP16, DUSP2, DUSP4, DUSP5, DYNLL1, DYNLT1, DZIP3, EAF1, ECI1, EFHD2, EHD4, EIF1AY, EIF2AK2, ELMO2, EMC9, ENO1, ENTPD1, EOMES, EPHX2, EPSTI1, ERI1, ERN1, ETFB, ETV6, ETV7, EVA1B, EXOC3, EZR, F2R, F5, FABP5, FAF1, FAM110A, FAM228B, FAM241A, FAM53B, FAM89B, FANCA, FANCL, FANK1, FAS, FASLG, FBLN5, FBLN7, FBXL17, FBXO2, FBXO34, FBXO6, FCGR3A, FCRL6, FDXR, FGFBP2, FGL2, FGR, FKBP11, FKBP1A, FLNA, FMNL1, FMR1, FOS, FOSL2, FOXK1, FOXP3, FUCA2, FURIN, GAB3, GABARAPL1, GABPB1, GADD45A, GADD45B, GADD45G, GAPDH, GBP1, GBP2, GBP3, GBP4, GBP5, GCA, GCHFR, GFER, GFI1, GIMAP4, GIMAP5, GIMAP6, GIMAP7, GK, GK5, GLCCI1, GLIPR1, GLRX, GLUL, GNG5, GNLY, GNPTAB, GOLGA8B, GPBP1, GPR155, GPR171, GPR180, GPR183, GPR65, GRAMD2B, GRN, GSK3A, GSTO1, GSTP1, GTF2E2, GTF3C6, GTPBP2, GYG1, GZMA, GZMB, GZMH, GZMK, GZMM, H2AC20, HACD1, HAPLN3, HAVCR2, HDAC7, HDIP1, HELB, HELZ2, HERC5, HERC6, HERPUD2, HIBCH, HLA-A, HLA-DMA, HLA-DPA1, HLA-DPB1, HLA-DQA1, HLA-DQA2, HLA-DQB1, HLA-DRA, HLA-DRB1, HLA-DRB5, HM13, HNRNPLL, HOPX, HOXB2, HPGD, HPRT1, HPSE, HSH2D, HSP90AA1, HSPA1A, HSPA1B, HSPA6, HTATIP2, ICA1, ICAM2, ICOS, ID2, ID3, IER2, IER5L, IFI16, IFI27, IFI27L2, IFI35, IFI44, IFI44L, IFI6, IFIH1, IFIT1, IFIT2, IFIT3, IFIT5, IFITM1, IFITM2, IFITM3, IFNAR2, IFNG, IFNGR1, IFT20, IFT27, IGFLR1, IKBKE, IKZF2, IKZF4, IL15, IL15RA, IL18R1, IL18RAP, IL1R1, IL1R2, IL21R, IL2RA, IL2RB, IL32, IL4I1, IL4R, IL7R, INPP1, INPP4B, IQGAP1, IRF1, IRF7, IRF9, ISG15, ISG20, ITGA1, ITGA4, ITGA6, ITGAE, ITGAM, ITGB1, ITM2C, IZUMO4, JAK2, JAKMIP1, JUN, KAT2B, KCNN4, KIF20B, KIN, KLF2, KLF3, KLHDC4, KLRB1, KLRG1, KNOP1, LAG3, LAIR2, LAMP3, LANCL1, LAP3, LAPTM4B, LASP1, LAYN, LCP2, LDHB, LDLRAP1, LEF1, LEPROT, LFNG, LGALS1, LGALS3, LGALS9, LIMA1, LITAF, LLGL2, LMNA, LPCAT1, LPCAT3, LPIN2, LPP, LRIF1, LST1, LTA, LTB, LTB4R, LTBP3, LTBP4, LTO1, LY6E, LYAR, LYRM7, LYSMD2, LYST, MAGEH1, MAL, MAN1A2, MAP1LC3A, MAP2K3, MAP3K8, MAP4K4, MAPK1, MAPK13, MAPK6, MAPKAPK3, MAST4, MATK, MBD2, MBOAT7, MBP, MCAM, MCCC2, MCM5, MDM2, METRNL, METTL13, METTL3, METTL4, METTL8, MGAT4A, MGST2, MICAL2, MIIP, MKLN1, MKNK1, MKNK2, MKRN1, MOB3A, MOV10, MPST, MR1, MRPL10, MRPL33, MRPS23, MRPS6, MS4A1, MSI2, MT-ATP8, MT1E, MT2A, MTERF2, MTHFD2, MTMR4, MX1, MX2, MXD4, MXRA7, MYADM, MYBL1, MYC, MYD88, MYL6B, MYO1F, MYO5A, MYO5C, MYOM2, MZB1, N4BP1, NAB1, NAMPT, NAPA, NAPRT, NCF1, NCF4, NCOA3, NCOR2, NCR3, NDFIP2, NDUFA9, NDUFC1, NDUFS6, NEDD9, NELL2, NFAT5, NHERF1, NIBAN1, NICOL1, NINJ1, NINJ2, NKG7, NMI, NOP10, NOPCHAP1, NOSIP, NPTN, NSF, NSG1, NT5C, NT5C3A, NUB1, NUDT16, NUDT5, NUP54, OAS1, OAS2, OAS3, OASL, ODF2L, OGFR, ORAI1, ORAI2, OSBPL2, OTUD5, OTUD6B, OTULIN, P2RX5, P2RY8, PAFAH1B3, PAK2, PAM, PARK7, PARP10, PARP12, PARP14, PARP8, PARP9, PASK, PATL2, PAXX, PCK2, PCNA, PDCD1, PDCD4, PDE4D, PDE4DIP, PDE7A, PELI1, PHACTR2, PHF11, PHLDA1, PHLDA2, PHLDA3, PHPT1, PHTF2, PI4K2B, PIK3R1, PILRB, PIM2, PIM3, PIP4K2A, PKM, PLAAT3, PLAAT4, PLAC8, PLCB1, PLEK, PLEKHA1, PLEKHG3, PLSCR1, PLXND1, PMAIP1, PMF1, PML, PMM1, PMVK, PNPT1, POLR3K, POU2F2, PPM1G, PPM1K, PPP2CB, PRDM2, PRDX1, PRDX3, PRDX5, PRF1, PRKCA, PRKCB, PRKD2, PRNP, PROK2, PRR5, PRR5L, PRSS23, PSMA4, PSMA5, PSMB3, PSMB8, PSMB9, PSME3IP1, PSTPIP2, PTGDR, PTGDS, PTGER4, PTP4A3, PTPN4, PTPN9, PTPRJ, PTTG1, PWWP2B, PXN, PYHIN1, QTGAL, RAB10, RAB11FIP1, RAB29, RAB33A, RAB37, RAB3GAP2, RAB9A, RAC1, RALB, RANGAP1, RAP1A, RAP1B, RASA3, RASAL3, RASGRP1, RASGRP2, RASSF1, RBBP6, RBCK1, RBL2, RBM38, RBM43, RBM45, RBMS1, RBPJ, REL, RETREG1, RFK, RFTN1, RFWD3, RGL4, RGS1, RGS2, RHBDD2, RHBDF2, RHOB, RHOC, RIC3, RIGI, RIPK2, RIPOR2, RNF157, RNF166, RNF187, RNF213, RNF214, RPP38, RPS27L, RRP7A, RSAD2, RTKN2, RTP4, RUNX2, S100A4, S1PR1, S1PR5, SAMD3, SAMD9, SAMD9L, SAMHD1, SAMSN1, SAR1B, SAT1, SATB1, SAYSD1, SCAND1, SDC4, SDF4, SEC14L1, SELL, SENP5, SERINC5, SERPINB6, SERPINE2, SESN1, SF3A3, SFMBT2, SFT2D1, SGMS1, SGPP1, SH2D2A, SH3BGRL, SH3BP5, SH3YL1, SHFL, SHISA5, SHMT2, SIRPG, SKAP2, SLA, SLAMF1, SLAMF7, SLC12A6, SLC15A4, SLC18B1, SLC1A5, SLC20A1, SLC25A26, SLC25A28, SLC35D2, SLC38A5, SLC7A5, SLCO3A1, SLF1, SLFN5, SMC4, SMC6, SMPD3, SMS, SNRNP25, SNTB2, SNX5, SNX6, SNX9, SOCS1, SOCS3, SOD1, SORL1, SP100, SP110, SPATS2L, SPINT2, SPON2, SPTLC2, SQSTM1, SRA1, SRGAP2B, SRPK2, SRRT, SSBP3, STAM, STAMBPL1, STAT1, STAT2, STAT3, STAU1, STING1, STIP1, STK17A, STK17B, STK38, STMN1, STN1, STOM, STX11, SUB1, SUPT6H, SVBP, SYNE1, SYNE3, SYNGR2, SYTL2, TADA3, TANK, TAP1, TAP2, TAPBP, TARBP1, TBC1D4, TBC1D7, TBCD, TBX21, TBXAS1, TC2N, TCEAL4, TCF7, TCTN3, TDRD3, TESC, TESPA1, TFDP2, TFEB, TFRC, TGFBR1, TGFBR3, THADA, THEMIS, THEMIS2, TIGAR, TIGIT, TLK1, TMEM123, TMEM126B, TMEM140, TMEM154, TMEM191C, TMEM216, TMEM229B, TMEM273, TMEM60, TMX1, TNF, TNFRSF10A, TNFRSF13B, TNFRSF18, TNFRSF1B, TNFRSF4, TNFRSF9, TNFSF10, TNFSF13B, TNIP1, TNIP2, TNIP3, TNK2, TOB1, TOP1, TOR3A, TOX, TOX2, TPMT, TPP1, TPST2, TRABD2A, TRAF1, TRAF3, TRAFD1, TRANK1, TRAT1, TRIB1, TRIM14, TRIM21, TRIM22, TRIM25, TRIM38, TRIM5, TRIM56, TRPS1, TSEN54, TSHZ2, TSPAN17, TSPAN32, TSPAN5, TSPYL2, TTC16, TTC39B, TTC9, TTN, TULP4, TXK, TXNDC11, TXNDC17, TXNDC9, TYMP, TYW5, UBE2F, UBE2L6, UBE2S, UBE2V1, UCHL3, UCP2, UGP2, UPF2, USP10, USP12, USP18, USP28, USP36, UTRN, UTS2, UXS1, VASP, VAV3, VCF1, VCL, VCPIP1, VPS25, VPS37B, WASHC3, WDR37, WNK1, XAF1, XCL1, XCL2, XPNPEP1, XRN1, YEATS2, YPEL1, YPEL2, YWHAG, YWHAQ, ZBP1, ZBTB16, ZBTB41, ZC3H7A, ZC3HAV1, ZCCHC2, ZEB2, ZFPM1, ZNF101, ZNF292, ZNF683, ZNF71, ZNF765, ZNFX1, ZNRF1, ZNRF2

Column: 41421_2020_214_MOESM2_ESM.xlsx-5_B_cells-Gene
Caption: Supplementary Table S3
Genes (265): ABCB9, ACP5, ADA2, ADAP1, ADAP2, ADGRE5, AIM2, ALG5, ANKRD28, APLP2, APOA1, APOA2, APOC1, APOD, APOE, APOH, AQP3, ARF4, ARL4D, BACH2, BATF, BCL7A, BHLHE40, C1orf162, CALHM6, CALU, CAMK2D, CAPG, CAV1, CBLB, CCDC191, CCR1, CCR10, CD200, CD27, CD38, CD70, CD72, CD84, CD86, CD9, CDCA7L, CEMIP2, CEP128, CHI3L2, CHPF, CIB1, CITED2, CKAP4, CLMB, CLN8, CLPTM1L, CMTM3, COL19A1, CREB3L2, CRELD2, CST7, CTSC, CTSH, CXCR3, CYTH4, DAPP1, DBI, DDOST, DERL1, DERL3, DHRS9, DLK1, DNAJB11, DNAJB9, DNAJC1, DNAJC3, DNASE1L3, DTX1, DUSP4, DUSP5, EBI3, ELL2, EPSTI1, ERLEC1, ERN1, FABP1, FAS, FBXO6, FCGR2A, FCRL1, FCRL3, FCRL5, FGD4, FGR, FKBP11, FKBP2, FNDC3B, GAPDH, GAS6, GBP1, GBP2, GBP4, GCNT1, GFOD1, GMPPB, GPR137B, GPR183, GPR34, GRN, HCK, HCST, HDLBP, HERPUD1, HM13, HMCES, HSP90B1, HSPA13, HSPA5, HVCN1, IFI27L1, IFI44, IFI44L, IFI6, IFIT3, IGFBP1, IGLL5, IL4R, IRAG2, ISG15, ITGAX, ITGB2, ITM2C, JCHAIN, JSRP1, KDELR2, LAIR1, LGALS1, LGALS3, LILRA4, LILRB2, LMAN1, LMAN2, LY96, MACROD2, MAN1A1, MANEA, MANF, MEI1, METRNL, MLEC, MRPL44, MS4A7, MT2A, MTHFD2, MYDGF, MZB1, NANS, NCK2, NEIL1, NIBAN3, NT5DC2, NUCB2, OAS1, OSTC, P2RY14, P4HB, PACSIN2, PARP9, PCDH9, PDIA4, PDIA5, PDIA6, PDK1, PDXK, PIM2, PLAAT2, PLEK, PLEKHA1, PLEKHA2, PLPP5, PLXNC1, PPIB, PPP1R14A, PRDM1, PRDX4, PSME2, PTMS, RASSF4, RBP4, RGS1, RGS10, RIN3, RPN1, RPN2, RRBP1, S100A11, SAR1B, SATB1, SDC1, SDF2L1, SEC11C, SEC14L1, SEC24A, SEC24D, SEC61A1, SEC61B, SEC61G, SEL1L, SELENOP, SELENOS, SEMA4A, SESN1, SIL1, SKAP1, SLAMF7, SLC11A1, SLC25A29, SLC35B1, SLC38A5, SLC44A1, SNX29, SOCS3, SOX4, SPAG4, SPATS2, SPATS2L, SPCS2, SPCS3, SPINK1, SRPRB, SSBP2, SSPN, SSR3, SSR4, STAMBPL1, SYT11, TAPT1, TBX21, TCL1A, TENT5A, TENT5C, TESC, TF, TMED10, TMED9, TNFRSF17, TNFRSF1B, TPST2, TRIB1, TSPAN13, TSPAN3, TTN, TTR, TUBB6, TXNDC11, TXNDC15, TXNDC5, TYMP, UAP1, UBE2J1, VAMP5, VNN2, WARS1, WIPI1, XBP1, YBX3, ZBTB16, ZBTB32, ZEB2

Column: 41421_2020_214_MOESM1_ESM.docx-3-Table_S5_Signature_genes_of_M1_and_M2_macrophage_1
Caption: from seven treatment-naïve HCC (P01~P07) and adjacent non-tumor liver tissues (Fig. 1a–c; Supplementary Fig. **S1a, b**)  Supplementary Figures and Tables
Genes (33): CCL13, CCL17, CCL18, CCL20, CCL22, CCL24, CCL4, CD163, CD200R1, CLEC7A, CSF1R, CTSB, CTSD, EGF, FASLG, FN1, IL10, IL4R, IRF4, LYVE1, MARCO, MMP14, MMP19, MMP9, TGFB1, TGFB2, TGFB3, TNFSF12, TNFSF8, VEGFA, VEGFB, VEGFC, VEGFD

Column: 41421_2020_214_MOESM1_ESM.docx-4-Antibody
Caption: from seven treatment-naïve HCC (P01~P07) and adjacent non-tumor liver tissues (Fig. 1a–c; Supplementary Fig. **S1a, b**)  Supplementary Figures and Tables
Genes (11): CCL18, CD14, CD68, CD8A, CREM, CX3CR1, KIR2DL1, MRC1, NCAM1, PTPRC, XCL1
